Paper: PMC8097724
Source: Rummagene, which extracts columns of genes from supplementary tables. Genes are given as human symbols even where the study used another organism, and not in the table's order.

Column: v1.xml-TABLE_2-Gene
Genes (19): ADAMTS13, CDC25C, EIF4E, GEMIN4, GFPT1, HECTD1, INTS6, PLCD1, PRUNE1, PXN, RPL22, SMS, SNRPA, SNX6, THADA, TUSC2, WAC, ZFAND5, ZNF692
